Paper: PMC4118858
Source: Rummagene, which extracts columns of genes from supplementary tables. Genes are given as human symbols even where the study used another organism, and not in the table's order.

Column: pone.0103159.s002.docx-0-Gene_Symbol
Caption: **Table S2**  Gene list from the supervised analysis of MSS tumors (n = 54). List of the 219 genes differentially expressed between MSS tumors from young and old patients. Negative values indicate underexpressed genes.(DOCX)  Click here for additional data file
Genes (197): NAT16, CCNI, KIF13B, BBIP1, PIP5K1A, RANBP3, PURB, DHX29, GPX1, CNOT11, MIDN, GMPS, EIF4B, PCMTD1, TAF1B, MSI2, ETNK1, EHD4, WDR5, KHSRP, SLC1A4, PIGM, EXOC3, YWHAH, LIMD1, FAHD2A, HSD17B12, ZNF526, ISY1, LRRFIP1, CEP43, IFT56, PATL1, SNRPN, TM9SF3, MISO1, CEPT1, DCAKD, SPAST, TEAD2, INO80D, SIAE, MTHFD1L, STAT3, GLUD1, NABP2, TMEM41A, SF3A1, SPATS2, APLP2, PRKAR1A, UBTF, ABCB5, CTTN, TKT, TTC17, SPATS1, NAA15, LRRC37A3, HNRNPU, TAGLN2, HUS1, BRD4, AGPAT1, CIAO1, EIF2S3, PGAP2, SIAH1, ZNF224, CRKL, BET1L, ZBTB9, RBBP5, CNOT3, SYNJ2, CALM1, ELK1, SP1, TMEM185B, TIMM10B, REEP6, APPL1, TBCCD1, IQGAP3, SNX12, AKIP1, METTL16, WDR4, TK2, SPATS2L, PBX2, SSR3, RPN1, HINT3, AP1S1, N4BP2L2, HNRNPK, COPS7B, MOCS3, PSPH, WIZ, SMYD5, THRAP3, CTNNB1, PPP1R9B, APH1A, MEX3D, CEP78, TOX4, SLC25A30, CRTC3, ARID1B, CERS2, USP36, TGFBRAP1, MAT2B, AGAP1, ADAM17, GATAD2A, MDM4, LIX1L, BROX, RPL10, CNN3, MRPL47, SPOP, RTKN, ELAVL1, STK16, HNRNPUL1, RNF216, CHTF8, USB1, SMPD2, COPG1, TAF8, KDELR1, TOR1AIP2, GNAL, CASP2, CPSF7, PEX13, TPRA1, HNRNPL, YIPF4, TMEM203, CHD9, NCOA5, RDH10, ADIPOR1, HIRA, WSB2, SEC22B, PRDM1, RYK, SAR1B, TSPAN14, ATXN7, DDX18, NRDE2, CEP135, ENSA, TMEM59, SLC25A37, SRPRB, ERGIC1, PAK2, CSTF2T, ZXDC, LSM14B, DOCK5, NUTF2, KMT2E, UBAP2L, PRCC, PARP1, TLE4, SRSF3, NDRG3, SDE2, MAPK8, FOXRED2, GTF2F1, SF1, PPP3R1, ZBTB44, DHRS7, PCNX3, HPRT1, TBC1D22B, PFDN6, GPBP1L1, PTGR1, ENTPD6, AP2B1, RNF187, NCLN
